Paper: PMC6375307 (part 3 of 5)
Gene lists read by software from the paper's tables and supplementary files (Rummagene). Names were converted to human gene symbols, whatever the organism studied; row order is not kept.

Column: NIHMS1512053-supplement-Sup_Table_5.xlsx-5d-Unnamed_5
Caption: a module enriched in editing sites that had significant association with diagnosis (Fig. 2d, **Supplementary Table 5**)
Genes (821): ABCA10, ABCA5, ABHD18, ABI1, ABLIM1, ACBD7, ACIN1, ACOX1, ACSL6, ADAM10, ADAM20, ADAM22, ADAP2, ADGRB3, ADNP, AFF4, AGFG1, AHI1, AK3, AKT3, ALMS1, ALS2, ANAPC16, ANAPC5, ANK2, ANK3, ANKH, ANKIB1, ANKRD10, ANKRD17, ANKRD36, ANKRD36B, ANKRD36C, ANKS1B, AP4S1, AP5B1, APAF1, ARB2A, ARFGEF3, ARHGAP26, ARHGEF7, ARID1B, ARSG, ARVCF, ASB14, ASPH, ASXL2, ATF7IP, ATG12, ATG14, ATOSA, ATP1B3, ATP5IF1, ATP5PD, ATP8A2, ATXN3, BAZ2B, BBOF1, BDH1, BEND6, BICD2, BIVM, BLTP1, BSN, C11orf58, C15orf61, C2CD5, C6orf62, CA10, CA11, CABP1, CACNA1A, CACNB2, CACNB4, CADM1, CADM2, CADPS, CADPS2, CALM2, CALN1, CAMK4, CAMKK2, CARD8, CBFA2T2, CBLB, CBS, CBX5, CCDC144A, CCDC66, CCDC73, CCNC, CCNI, CCNJL, CCNT1, CCPG1, CD59, CD99L2, CDH18, CDH22, CDK13, CDON, CDS2, CEBPZ, CELF1, CELF2, CENATAC, CEP97, CERK, CFAP126, CFLAR, CHD7, CHD8, CHN2, CHP1, CHURC1, CIBAR1, CLASP2, CLCC1, CLN8, CLVS2, CNKSR2, CNOT10, CNOT2, CNTN1, CNTNAP2, COG8, COX11, COXFA4, CPE, CPEB4, CPNE1, CPSF4, CPSF6, CRCP, CRLF3, CROCC, CSNK2A1, CTDSPL2, CTNNB1, CTSB, CYCS, DAB1, DCAF16, DCAF8, DCLRE1C, DCTN5, DDX17, DDX19A, DENND1B, DENND4A, DHDDS, DIS3, DLG1, DLGAP1, DMTF1, DNAAF2, DNAH1, DNAL1, DNM1, DNM1L, DNM3, DOCK3, DOP1A, DPH1, DPP6, DPYSL2, DSEL, DTNA, DUOX1, DUSP3, DYNC1I1, ECHDC2, ECSIT, EEF1AKMT2, EEF2K, EGLN2, EIF2A, EIF2S3, EIF3K, ELAVL3, EMC1, EML5, EP300, EPB41, EPB41L3, EPHB1, ERBB4, ERC1, ERLIN2, ETV1, EXOG, FAABTP, FADS1, FAM161B, FAM184B, FAM216A, FASTK, FBXL4, FGF14, FKBP3, FLCN, FLYWCH1, FMNL2, FNBP1, FOXN3, FRG1, FRMD5, FRRS1L, FSTL5, FZD3, GABRB2, GABRD, GALNT13, GALNT7, GATC, GATD1, GCDH, GCFC2, GDPD1, GFOD2, GGA2, GLCE, GLS, GM2A, GNPTAB, GOLGA3, GOLGA8A, GON4L, GPATCH2L, GPATCH8, GPBP1, GPHN, GPI, GPLD1, GPM6A, GPR158, GPR75-ASB3, GPRASP2, GPRIN3, GRAMD1B, GREB1, GRIA2, GRIA4, GRID2, GRIK2, GRIN2C, GRK3, GRK4, GRM1, GRM4, GSE1, GSR, GTF2H1, GTF2I, GUF1, H2AC21, H2AZ2, HAPSTR1, HARS1, HAUS2, HDHD2, HEATR5B, HECTD4, HERC2, HIF1A, HIVEP2, HLTF, HNRNPC, HNRNPH2, HOOK3, HP1BP3, HPCAL4, HS2ST1, HYCC2, ICMT, IFNAR1, IFT122, IFT46, IL17RB, INO80D, INPP5B, INTS11, ITGAV, ITM2B, JADE1, JAKMIP2, JARID2, JMJD1C, JMJD7-PLA2G4B, JRK, KANSL1L, KAT8, KATNBL1, KAZN, KCNA1, KCND2, KCNIP4, KCNJ3, KCNK1, KCTD3, KCTD8, KDM4C, KHDC1, KIAA1586, KIDINS220, KIF1B, KIF3A, KIF5C, KIZ, KLC1, KLC2, KLHDC1, KLHL11, KLHL12, KLHL24, KLHL3, KMT2C, KMT2E, KPNA1, LAMTOR3, LARS1, LCOR, LDLRAD4, LDLRAP1, LHFPL6, LMBRD1, LNPK, LONP2, LRP1B, LRP6, LRRFIP2, LSAMP, LUC7L, LUC7L3, LYRM2, LYRM7, M6PR, MAGI2, MAK, MAL, MAP1LC3B2, MAP2K7, MAP3K2, MAP7, MAPK10, MARK3, MASP2, MATCAP2, MATR3, MAVS, MBD5, MCM4, MCTS2, MCU, MDM2, MDM4, MED13, MED13L, MED29, MEF2A, MEGF8, MEIS1, MFN1, MGAT1, MGAT4A, MICAL2, MICU1, MICU3, MINK1, MKLN1, MON2, MPHOSPH8, MPRIP, MRI1, MRM2, MRPL30, MRPL42, MRPS16, MRPS21, MRPS22, MRPS30, MRPS5, MSRA, MTCL1, MTCL2, MTDH, MTHFD1L, MTPAP, MTUS1, MXI1, MYCBP2, N4BP2L2, NAA16, NAA20, NAB1, NALF1, NASP, NBEA, NBPF1, NBPF10, NCAM1, NCBP1, NDRG4, NDST3, NDUFB1, NDUFS1, NEBL, NECAP2, NEDD4L, NEGR1, NEIL1, NEMF, NF1, NFAT5, NFE2L3, NFIA, NFIX, NICN1, NKAIN2, NLGN1, NMT2, NOVA1, NR2C1, NRF1, NRG1, NRXN1, NRXN2, NRXN3, NSD3, NSF, NTM, NTRK2, NUDCD3, NUP155, NUP98, NXPE3, OCIAD1, ODF2L, OGA, OIP5, OLFM3, OPCML, OPTN, ORAI2, OSGEP, OSGEPL1, OTUD7B, OXR1, PAFAH1B1, PAG1, PAICS, PATJ, PAXBP1, PCDH9, PCDHGA9, PCLO, PCMTD1, PCNP, PCNX2, PCYOX1, PDCD7, PDE10A, PDE1A, PDE3A, PDE3B, PDE4DIP, PDE5A, PDP2, PDXDC1, PEX1, PEX26, PFAS, PGAM5, PHAX, PHC3, PHIP, PHKB, PHOSPHO2-KLHL23, PHTF1, PICALM, PIK3C2A, PIP5K1C, PKD1, PKNOX1, PLEKHH1, PNISR, POGZ, POLB, POLD2, POLE2, POLR1E, POM121, POTEA, POU2F1, PPIA, PPM1B, PPM1H, PPM1K, PPP1R12B, PPP1R3E, PPP2R2C, PPP2R2D, PPP3CA, PPP3CB, PPP3CC, PPWD1, PRAG1, PREPL, PRKCSH, PRPF39, PRSS55, PRUNE2, PSAP, PSIP1, PSMB1, PSMB2, PSMD12, PSPC1, PTEN, PTPRD, PUM2, PVR, PXK, RAB11FIP4, RAB2B, RAB37, RABGAP1L, RABGEF1, RAD1, RALYL, RAP1B, RAP1GAP2, RAPGEF6, RASA1, RB1CC1, RBBP4, RBFOX1, RBFOX3, RBL2, RBM14-RBM4, RBM39, RBM5, RBM6, RBM8A, RBSN, RCOR1, RCOR3, REEP3, RELCH, RELN, REPS2, RESF1, RFX3, RFXAP, RGS7, RICTOR, RIMS1, RIMS2, RIT2, RLIM, RMND1, RNF103, RNF115, RNF146, RNF24, ROCK2, ROR1, RORA, RPL13, RPL15, RPL27A, RPL30, RPL7L1, RPP14, RPP30, RPS20, RPSA2, RPUSD3, RSL1D1, RSRC2, RTN3, RTN4, RUFY3, RUNX1T1, SAR1A, SCN1B, SCN2A, SCN8A, SCP2, SEC16A, SELENOO, SENP6, SEPTIN11, SEPTIN5, SERGEF, SERHL2, SF3B3, SFI1, SFXN5, SGTB, SH3GL2, SH3PXD2A, SHANK3, SIDT1, SIK3, SKI, SLC16A4, SLC20A2, SLC25A27, SLC25A3, SLC25A51, SLC25A53, SLC26A2, SLC2A11, SLC35F4, SLC35F5, SLC36A1, SLC38A6, SLC3A1, SLC4A8, SLC6A7, SLC7A14, SMAD9, SMARCD2, SMG1, SMYD3, SNAP25, SNAPC3, SNRPB, SNRPD3, SNRPN, SNURF, SNX1, SNX6, SOD2, SON, SPAG9, SPCS3, SPECC1L, SPG7, SPOCK1, SPRYD7, SQSTM1, SRCIN1, SRGAP2, SRGAP3, SRP9, SRSF5, SSH1, SSR3, ST3GAL2, ST7, STAU1, STK32A, STPG1, STX10, STX1B, STXBP1, STXBP5L, SUN1, SURF4, SUZ12, SV2B, SYCP2, SYN2, SYNE1, SYNE2, SYNJ2BP-COX16, SYNPR, SYT1, SYT2, TAF1, TAF15, TAF2, TBCA, TBL1XR1, TCF4, TEFM, TENT2, TFDP2, TGOLN2, TIAM1, TLDC2, TLL1, TM6SF1, TM9SF3, TMEM14B, TMEM165, TMEM170A, TMEM245, TMPO, TMT1A, TNRC6A, TOB2, TOM1L2, TOP6BL, TPM4, TPPP, TRAF6, TRAPPC6B, TRIM2, TRIM9, TRMT10B, TRMT9B, TRPM3, TRPM7, TSLIG1, TSPAN5, TTC17, TTC19, TTC3, TTLL7, TUBA1C, TUBB4A, TUSC3, TXNDC15, UBAC2, UBAP1, UBASH3B, UBE2B, UBE2D3, UBE2V1, UBE2W, UBE3A, UBTD2, UBXN2A, UBXN2B, UBXN4, UNC13C, UNC45A, UNC80, UPF3A, UQCC1, USP15, USP47, UTP14A, VHL, VPS13C, VPS41, VPS45, VPS4A, VPS53, VWC2, WAC, WASHC2C, WDFY3, WDR33, WDR73, WNK1, WSCD2, XIAP, XKR6, XPO1, XRRA1, ZBTB20, ZC2HC1A, ZDHHC17, ZEB1, ZFP14, ZFP30, ZFPM2, ZFR, ZFYVE28, ZMYM4, ZNF140, ZNF154, ZNF17, ZNF221, ZNF224, ZNF235, ZNF248, ZNF254, ZNF256, ZNF280D, ZNF320, ZNF329, ZNF337, ZNF33B, ZNF385D, ZNF394, ZNF397, ZNF417, ZNF429, ZNF43, ZNF430, ZNF431, ZNF483, ZNF493, ZNF506, ZNF519, ZNF521, ZNF529, ZNF536, ZNF551, ZNF557, ZNF587, ZNF587B, ZNF594, ZNF626, ZNF638, ZNF655, ZNF675, ZNF708, ZNF709, ZNF710, ZNF714, ZNF718, ZNF736, ZNF776, ZNF780A, ZNF780B, ZNF83, ZNF841, ZNF891, ZNF91, ZNG1B, ZRANB1, ZSCAN30, ZSWIM6, ZXDC, ZYG11B

Column: NIHMS1512053-supplement-Sup_Table_5.xlsx-5d-Unnamed_7
Caption: a module enriched in editing sites that had significant association with diagnosis (Fig. 2d, **Supplementary Table 5**)
Genes (692): ABCA10, ABCA5, ABI1, ABLIM1, ACIN1, ACOX1, ADAM10, ADAM22, ADGRB3, ADNP, AFF4, AGFG1, AHI1, AK3, AKT3, ALMS1, ALS2, ANAPC16, ANAPC5, ANK2, ANK3, ANKIB1, ANKRD10, ANKRD17, ANKRD36, ANKRD36B, ANKRD36C, ANKS1B, AP4S1, AP5B1, APAF1, ARFGEF3, ARHGAP26, ARHGEF7, ARID1B, ARVCF, ASB14, ASPH, ATF7IP, ATG12, ATG14, ATOSA, ATP1B3, ATP5IF1, ATXN3, BAZ2B, BDH1, BEND6, BIVM, BLTP1, BOLA1, BSN, C11orf58, C15orf61, C6orf62, CA10, CABP1, CACNA1A, CACNB2, CACNB4, CADM1, CADM2, CADPS, CADPS2, CALM2, CALN1, CAMKK2, CARD8, CBFA2T2, CBLB, CBS, CBX5, CCDC144A, CCDC66, CCNC, CCNI, CCNT1, CD59, CD99L2, CDH18, CDH22, CDK13, CDON, CDS2, CEBPZOS, CELF1, CENATAC, CEP97, CERK, CFAP126, CFLAR, CHD7, CHURC1, CIBAR1, CLASP2, CLCC1, CLN8, CLVS2, CNKSR2, CNOT2, CNTN1, CNTNAP2, COXFA4, CPE, CPEB4, CPNE1, CPSF6, CPVL, CRLF3, CROCC, CSNK2A1, CTDSPL2, CTNNB1, CTSB, CYCS, DAB1, DCAF16, DCAF8, DCLRE1C, DCTN6, DDX17, DDX19A, DENND4A, DHDDS, DIS3, DLG1, DLGAP1, DMTF1, DNM1, DNM1L, DNM3, DOCK3, DOP1A, DPH1, DPP6, DPYSL2, DTNA, DUSP3, DYNC1I1, ECHDC2, ECSIT, EEF1AKMT2, EEF2K, EIF2AK2, EIF2S3, EIF3K, EIF3M, ELAVL3, EML5, EP300, EPB41, EPHB1, ERBB4, ERC1, ETV1, EXOG, EXOSC3, EXOSC6, FAABTP, FADS1, FAM184B, FAM216A, FASTK, FBXL4, FGF14, FKBP3, FLCN, FLYWCH1, FMNL2, FNBP1, FOXN3, FRG1, FRMD5, FRRS1L, FSTL5, FZD3, GABRB2, GABRD, GALNT13, GALNT7, GATC, GATD1, GCFC2, GDPD1, GFOD2, GGA2, GLCE, GLS, GM2A, GNPTAB, GOLGA3, GOLGA8A, GON4L, GPATCH2L, GPATCH8, GPBP1, GPHN, GPI, GPLD1, GPM6A, GPR158, GPRIN3, GPSM2, GRAMD1B, GRIA2, GRIA4, GRID2, GRIK2, GRIN2C, GRK3, GRK4, GRM1, GSR, GTF2H1, GUF1, H2AC21, H2AZ2, HARS1, HDHD2, HECTD4, HERC2, HIF1A, HIVEP2, HLTF, HNRNPC, HNRNPH2, HOOK3, HP1BP3, HPCAL4, HSPA4L, ICMT, IFNAR1, IFT122, IL17RB, INTS11, ITGAV, ITM2B, JADE1, JAKMIP2, JARID2, JMJD1C, JMJD7-PLA2G4B, JRK, KANSL1L, KAT8, KATNBL1, KAZN, KCNA1, KCND2, KCNIP4, KCNJ3, KCNK1, KCTD3, KCTD8, KIAA1586, KIDINS220, KIF5C, KLC1, KLHL11, KLHL24, KLHL3, KMT2C, KMT2E, KPNA1, LAMTOR3, LARS1, LCOR, LDLRAD4, LDLRAP1, LHFPL6, LNPK, LONP2, LRP1B, LRP6, LRRFIP2, LSAMP, LUC7L, LUC7L2, LUC7L3, LYRM2, LYRM7, M6PR, MAGI2, MAK, MANBA, MAP3K2, MAP7, MAPK10, MARK3, MASP2, MATCAP2, MATR3, MAVS, MBD5, MCM4, MCTS2, MCU, MDM2, MDM4, MED13, MED13L, MED29, MEF2A, MEGF8, MEIS1, MFN1, MGAT1, MGAT4A, MICAL2, MICU1, MICU3, MINK1, MKLN1, MON2, MPHOSPH8, MPRIP, MRM2, MRPL30, MRPL42, MRPS22, MRPS30, MSRA, MTCL1, MTCL2, MTDH, MTHFD1L, MTPAP, MTUS1, MYCBP2, N4BP2L2, NAA16, NAA20, NALF1, NASP, NBEA, NBPF1, NCAM1, NCBP1, NDRG4, NDUFB1, NDUFC2, NEBL, NECAP2, NEDD4L, NEGR1, NEIL1, NF1, NFAT5, NFE2L3, NFIA, NFIX, NKAIN2, NLGN1, NOVA1, NR2C1, NRF1, NRG1, NRXN1, NRXN2, NRXN3, NSD3, NTM, NTRK2, NUP155, NUP98, ODF2L, OGA, OGT, OLFM3, OPCML, OPTN, ORAI2, OSGEP, OSGEPL1, OXR1, PAFAH1B1, PAG1, PAICS, PATJ, PAXBP1, PCDH9, PCDHGA9, PCLO, PCMTD1, PCNX2, PCYOX1, PDCD7, PDE1A, PDE3A, PDE3B, PDE4DIP, PDXDC1, PEDS1-UBE2V1, PEX1, PEX26, PGAM5, PHAX, PHC3, PHIP, PHTF1, PICALM, PIK3C2A, PIP5K1C, PKD1, PKNOX1, PLEKHH1, PNISR, POGZ, POLB, POLD2, POLR1E, POM121, POU2F1, PPIA, PPM1B, PPM1H, PPM1K, PPP1R12B, PPP1R3E, PPP2R2C, PPP2R2D, PPP3CA, PPP3CB, PPWD1, PREPL, PRKCSH, PRPF39, PRUNE2, PSAP, PSIP1, PSMB1, PSMB2, PSMD12, PSPC1, PTEN, PUM2, PVRIG, PXK, RAB11FIP4, RAB2B, RAB37, RABGAP1L, RAD1, RALYL, RAPGEF6, RASA1, RB1CC1, RBBP4, RBFOX1, RBFOX3, RBL2, RBM39, RBM4, RBM5, RBM6, RBSN, RCAN3, RCCD1, RCOR3, RELCH, RELN, REPS2, RESF1, RFX3, RFXAP, RGS7, RICTOR, RIMS1, RIMS2, RIT2, RMND1, RNF146, RNF24, ROCK2, RORA, RPL13, RPL15, RPL27A, RPL37, RPL7L1, RPP14, RPP30, RPP38, RPS20, RPS29, RPUSD3, RSL1D1, RSRC2, RTN3, RTN4, RUFY3, RUNX1T1, SAMHD1, SAR1A, SCN1B, SCN2A, SCN8A, SEC16A, SELENOO, SENP6, SEPTIN2, SEPTIN5, SERGEF, SERP1, SFI1, SFXN5, SGTB, SH3GL2, SH3PXD2A, SHANK3, SIK3, SKI, SLC16A4, SLC20A2, SLC25A27, SLC25A3, SLC26A2, SLC2A11, SLC36A1, SLC38A6, SLC3A1, SLC4A8, SLC6A7, SLC7A14, SMAD9, SMARCD2, SMG1, SMYD3, SNAPC3, SNRPB, SNRPD3, SNRPN, SNX1, SON, SPAG9, SPCS3, SPECC1L, SPG7, SPOCK1, SPRYD7, SPTAN1, SQSTM1, SRGAP3, SRP9, SRSF5, SSH1, SSR3, ST7, STK32A, STX10, STX1B, STXBP1, STXBP5L, SUN1, SURF4, SUZ12, SV2B, SYCP2, SYN2, SYNE1, SYNE2, SYNJ2BP-COX16, SYNPR, SYT1, SYT2, TAS2R20, TBCA, TBL1XR1, TCF4, TENT2, TGOLN2, TIAM1, TLL1, TM6SF1, TMEM14B, TMEM165, TMEM170A, TMPO, TMT1A, TNRC6A, TOB2, TOM1L1, TOM1L2, TPM4, TPPP, TRAF6, TRAPPC6B, TRIM2, TRIM9, TRMT10B, TRMT9B, TRPM3, TSLIG1, TSPAN5, TTC17, TTC19, TTC3, TTLL7, TUBA1C, TUBB4A, TUSC3, TXNDC15, UBAP1, UBASH3B, UBE2B, UBE2D3, UBTD2, UBXN2A, UBXN2B, UBXN4, UNC13C, UNC80, UPF3A, UQCC1, USP15, USP47, UTP14A, VHL, VPS13C, VPS41, VPS45, VPS4A, VWC2, WAC, WASHC2C, WDFY3, WDR33, WNK1, WSCD2, XIAP, XKR6, XPO1, ZBTB20, ZC2HC1A, ZDHHC17, ZEB1, ZFP14, ZFP30, ZFPM2, ZFR, ZFYVE28, ZNF140, ZNF154, ZNF17, ZNF221, ZNF224, ZNF235, ZNF248, ZNF256, ZNF280D, ZNF320, ZNF329, ZNF337, ZNF33B, ZNF385D, ZNF394, ZNF397, ZNF417, ZNF429, ZNF43, ZNF430, ZNF431, ZNF483, ZNF493, ZNF506, ZNF519, ZNF521, ZNF529, ZNF536, ZNF551, ZNF557, ZNF587, ZNF587B, ZNF594, ZNF638, ZNF655, ZNF675, ZNF708, ZNF714, ZNF736, ZNF776, ZNF780A, ZNF780B, ZNF83, ZNF841, ZNF891, ZNF91, ZNG1B, ZRANB1, ZSCAN30, ZXDC, ZYG11B

Column: NIHMS1512053-supplement-Sup_Table_2.xlsx-2b-Unnamed_5
Caption: editing level difference ≥ 5% or editing prevalence difference ≥ 5%, see Methods and **Supplementary Table 2**
Genes (1039): AAK1, ABCA5, ABHD18, ABHD2, ABI1, ABI2, ABL1, ABLIM1, ACACA, ACBD7, ACOX1, ACSL6, ADAM19, ADAM22, ADAT1, ADCY1, ADCY2, ADCYAP1, ADCYAP1R1, ADD1, ADD2, ADGRB3, ADGRL3, ADNP, AEBP2, AGAP1, AGBL4, AGBL5, AGFG1, AHCYL2, AHI1, AHNAK, AHNAK2, AHR, AK3, AK5, AKT3, AMOTL2, ANAPC5, ANK2, ANK3, ANKIB1, ANKRD10, ANKRD13C, ANKRD17, ANKRD36, ANKRD36C, ANKS1B, AP1G1, AP2M1, AP4S1, AP5B1, APAF1, APOOL, APP, ARAP2, ARHGAP21, ARHGAP26, ARHGEF11, ARHGEF12, ARHGEF3, ARHGEF7, ARID4B, ARIH2, ARNT2, ARPIN, ARPP21, ARSA, ASAP1, ASB3, ASH1L, ASIC2, ASPA, ASXL2, ATG10, ATG14, ATM, ATP13A1, ATP1A2, ATP1B1, ATP1B3, ATP2A2, ATP2B1, ATP2B2, ATP6V0A1, ATP6V1A, ATP8A1, ATRNL1, ATXN3, AUH, AUTS2, B3GAT1, BAIAP2, BASP1, BAZ2B, BBIP1, BCAS4, BCL2L2-PABPN1, BDH1, BDP1, BEST1, BICD1, BIRC6, BLTP1, BMERB1, BRINP2, BRINP3, BRWD1, C11orf58, C16orf46, C19orf44, C1GALT1, C2CD5, C3orf49, C6orf62, CABP1, CACNA1B, CACNA1C, CACNA1D, CACNA2D1, CACNA2D3, CACNB2, CACNB4, CADM1, CADM2, CADPS, CALM2, CAMK1D, CAMK2A, CAMSAP2, CAPN3, CBFA2T2, CCDC144A, CCDC73, CCDC88A, CCNH, CCNL2, CCNY, CCSER1, CD46, CDC14B, CDC42BPA, CDH12, CDH18, CDH22, CDH9, CDK13, CDK17, CDKL2, CELF1, CELF2, CELF4, CENATAC, CENPV, CEP170, CEP68, CERS4, CES4A, CFAP36, CFLAR, CHD2, CHERP, CHKA, CHL1, CHN1, CHP1, CHST15, CHST6, CIBAR1, CLASP1, CLASP2, CLCC1, CLN8, CNBP, CNOT9, CNR1, CNTN1, CNTN3, CNTN4, CNTNAP2, CNTNAP4, COA4, COMT, COP1, COQ4, COQ6, CPE, CPEB4, CPNE1, CPSF6, CPT1A, CRACDL, CRCP, CREB5, CRLF3, CRPPA, CRYZL1, CSAD, CSMD1, CSMD3, CTDSPL2, CTNNA2, CTNNAL1, CTNND1, CTNND2, CTTNBP2, CWF19L1, CYCS, CYFIP2, CYRIB, DCAF16, DCAF6, DCAF8, DCLK1, DCTN4, DDX17, DDX19A, DENND3, DENND4A, DENND6A, DGKB, DGKI, DGKZ, DIDO1, DLG1, DLG2, DLGAP1, DMTF1, DNAAF9, DNAH10, DNAJC24, DNAJC6, DNAJC7, DNAL1, DNM1, DNM1L, DOCK3, DOCK4, DOCK9, DPP10, DPYD, DPYSL2, DRC2, DSCAM, DST, DTNA, DYNC1I1, DYNC1I2, DYNC1LI2, DYNC2LI1, DYRK1A, DZIP3, EEF2K, EFCAB3, EHBP1, EIF1AY, EIF2B1, EIF3K, EIF4G3, ELAPOR1, ELAVL3, ELL2, EMC1, EML4, ENAH, ENSA, EPB41L2, EPN2, EPS15, ERBB4, ERC2, FADS1, FAM13B, FAM168A, FAM169A, FAM171A1, FAM186A, FAM20B, FASTK, FBXL17, FBXL18, FBXL20, FBXL4, FBXO34, FGF12, FGF14, FLNB, FLRT2, FLYWCH2, FMN2, FMNL2, FNBP1, FNDC3A, FNIP1, FRMD4A, FRMD5, FRMPD4, FRRS1L, FUBP3, FUT9, FXR1, GABBR2, GABRB3, GABRD, GALNT18, GATD1, GCDH, GCFC2, GDPD1, GFOD1, GFOD2, GGA2, GGCX, GIGYF2, GIT2, GK5, GM2A, GNAO1, GNAQ, GNB4, GNL3L, GNPNAT1, GOLGA3, GOLGA4, GPATCH8, GPCPD1, GPHN, GPI, GPM6A, GPM6B, GPR75-ASB3, GPRC5B, GPT2, GRAMD2B, GRIA1, GRIA2, GRIA3, GRIA4, GRID1, GRID2, GRIK1, GRIK2, GRIN2A, GRIN2B, GRK3, GRM5, GRM7, GSK3B, GSR, GTF2F1, GTF2H1, H2AC15, H2AC21, H2AZ2, HAPSTR1, HARS1, HBS1L, HDHD2, HECW1, HERC1, HERC4, HERPUD1, HIVEP2, HLTF, HM13, HNRNPC, HOMER1, HOOK3, HP1BP3, HPCAL4, HS6ST3, HSF5, HSPA12A, HUS1, HYCC2, IBA57, ICA1L, IDS, IFIT3, IFNAR1, IFNGR1, IFT172, IFT46, IGF1R, IGFBP5, IL17RB, IL1RAPL1, ILDR2, INPP1, INPP5B, IPO9, IPPK, IQSEC1, IRAK1BP1, ITFG2, JAKMIP2, JMJD1C, KALRN, KANSL1L, KATNBL1, KAZN, KCND2, KCNH1, KCNH3, KCNH7, KCNIP4, KCNMA1, KCNQ3, KCNQ5, KCTD16, KDM5B, KDM5D, KHDRBS2, KHDRBS3, KIAA0930, KIAA1143, KICS2, KIDINS220, KIF1B, KIF5C, KLC1, KLF7, KLHL11, KLHL24, KLHL27, KLHL42, KMT2C, KMT2E, KRIT1, LAMTOR3, LARS1, LCOR, LDB2, LDLRAD4, LGI1, LIMCH1, LINGO1, LINGO2, LNPK, LONP2, LONRF2, LRFN5, LRP1B, LRR1, LRRC2, LRRC4C, LRRC7, LRRFIP1, LRRN2, LRRTM3, LRRTM4, LSAMP, LSS, LUC7L, LUC7L2, LUC7L3, LYPLAL1, LYRM2, LYRM7, LYST, MACF1, MAGI2, MAGT1, MAN2A1, MAP1B, MAP3K2, MAP4K3, MAP4K4, MAP4K5, MAPK1, MAPK10, MAPK13, MARK3, MAST4, MATR3, MAVS, MBD5, MBNL2, MBOAT7, MBP, MCF2L2, MCL1, MCM4, MCU, MDGA2, MDM2, MDM4, MDN1, MEAF6, MED13, MED13L, MEF2A, METTL6, MFN1, MGAT4A, MGAT5B, MICU2, MKLN1, MLLT10, MNAT1, MOK, MON2, MORF4L2, MPHOSPH8, MPPE1, MPV17L, MRI1, MRPL30, MRPS16, MRPS21, MRPS22, MRTFB, MSRA, MTCH1, MTCL2, MTDH, MTPAP, MTR, MTURN, MTUS1, MTX2, MXD4, MXRA7, MYCBP, MYCBP2, MYO5A, N4BP2L2, NAA16, NAA50, NALF1, NAP1L1, NASP, NBAS, NBEA, NBPF1, NBPF10, NCALD, NCAM2, NCKAP1, NDFIP1, NDRG2, NDRG4, NEBL, NEGR1, NELL2, NEO1, NETO1, NFAT5, NFE2L3, NICN1, NIN, NIPSNAP2, NKAIN2, NLGN1, NLK, NMT2, NOL9, NOM1, NOVA1, NPAS3, NR2C1, NRCAM, NRF1, NRG3, NRSN1, NRXN1, NRXN3, NSD3, NSMAF, NSRP1, NTRK2, NTRK3, NUP43, NXPE3, OCIAD1, OGA, OPCML, OPRM1, OSBPL1A, OSBPL6, OSBPL9, OSGEP, OSGEPL1, OXR1, PACS2, PAFAH1B1, PAICS, PCBD2, PCDH11X, PCDH11Y, PCDH7, PCDH9, PCDHB9, PCM1, PCMTD1, PDCD7, PDE1A, PDE1C, PDE4B, PDE4D, PDE4DIP, PDE5A, PDE7A, PDE8A, PDS5A, PDXK, PDZD7, PEMT, PEX1, PEX3, PEX5L, PFKFB3, PFKP, PGAM5, PGBD5, PGK1, PGPEP1, PHACTR1, PHACTR3, PHACTR4, PHC3, PHF14, PI4KA, PICALM, PINK1, PIP4K2A, PIP5K1A, PISD, PKM, PKP4, PLCB1, PLEKHA2, PLEKHA5, PLEKHH1, PLXDC2, PNISR, PNPLA7, POGZ, POLE2, POLR2F, POLR2J, PPFIA2, PPFIA4, PPFIBP1, PPIA, PPM1A, PPM1B, PPM1K, PPP1R12A, PPP1R12B, PPP1R16B, PPP1R21, PPP2R2B, PPP2R2C, PPP3CA, PPP3CB, PREPL, PRICKLE2, PRKCB, PRKCI, PRPF39, PRR36, PRXL2A, PSAP, PSEN1, PSMA6, PSMB2, PSMD11, PSPC1, PTBP2, PTCD3, PTEN, PTGR1, PTK2, PTPN14, PTPRA, PTPRD, PTPRJ, PTPRN2, PTPRS, PUM2, PURG, PVR, PXMP4, QKI, QSOX1, R3HDM1, RAB11FIP4, RAB1A, RAB2B, RAB3GAP1, RAB6A, RABGAP1L, RABGEF1, RAD1, RALGAPA1, RALYL, RANBP3, RANBP9, RAP1B, RAPGEF5, RASA1, RASA2, RASAL2, RASGRF2, RB1CC1, RBBP4, RBBP9, RBFOX1, RBFOX2, RBM14-RBM4, RBM19, RBM26, RBM39, RBM4, RBM5, RBM6, RBPJ, RBSN, RC3H1, RCAN1, RCOR3, RERE, RESF1, RFPL1, RFX3, RFXAP, RGS7, RIC8B, RIMS1, RIMS2, RINL, RNF114, RNF115, RNF130, RNF149, RNF175, RNF19B, RNF40, RNFT2, ROR1, RORA, RORB, RPE, RPL10A, RPL27A, RPL5, RPP14, RPP30, RPRD1A, RPS20, RPS3A, RPS6KA2, RRP7A, RSL1D1, RTN1, RTN3, RTN4, RUFY3, RYR2, SAMD12, SASH1, SATB1, SCAF11, SCAI, SCAMP5, SCD5, SCHIP1, SCMH1, SCN1A, SCN8A, SEC14L5, SENP2, SENP6, SEPTIN5, SEPTIN7, SERBP1, SERINC3, SERPINI1, SETBP1, SF3B3, SFXN5, SH3GL2, SH3PXD2A, SHC3, SHE, SHISA9, SHTN1, SIK3, SLC16A4, SLC17A5, SLC1A2, SLC1A3, SLC20A2, SLC24A2, SLC25A12, SLC25A16, SLC25A23, SLC25A27, SLC25A3, SLC25A33, SLC30A4, SLC35E1, SLC35E2B, SLC35F1, SLC35F5, SLC38A6, SLC4A8, SLC6A7, SLC7A5, SLC8A1, SLC9A7, SLF1, SLIT1, SMAD9, SMARCA5, SMYD3, SNAI3, SNAP25, SNAPC3, SNF8, SNPH, SNRPD3, SNRPN, SNTB2, SNTG1, SNURF, SNX1, SNX14, SOBP, SON, SORBS1, SORBS2, SORD, SORT1, SOS1, SPAG9, SPECC1, SPOCK3, SPRYD7, SPTBN1, SRCIN1, SRFBP1, SRGAP3, SRRM4, SSH1, SSU72, ST18, ST6GALNAC5, ST8SIA5, STARD3NL, STAU2, STK17A, STON2, STRBP, STRN, STUM, STX10, STXBP5, STXBP5L, SVIL, SYMPK, SYN2, SYNJ2BP-COX16, SYNRG, SYT1, SYT11, TACC1, TAF15, TAFA1, TAFA2, TAMM41, TAOK1, TATDN3, TBL1XR1, TCEAL3, TCF4, TCFL5, TEAD1, TENM2, TENM4, TENT2, THRB, TJP1, TLK1, TM6SF1, TM7SF3, TMCC2, TMEFF2, TMEM121B, TMEM127, TMEM131, TMEM132B, TMEM144, TMEM14A, TMEM165, TMEM232, TMEM41B, TMEM59, TMEM63A, TMTC2, TNPO1, TNRC6A, TNRC6B, TNRC6C, TOM1L2, TOMM20, TOP2B, TOP6BL, TRAM1, TRIM2, TRIM36, TRIM65, TRIM9, TRIP12, TRMT10B, TRMT9B, TRPM7, TRPS1, TSC22D1, TSPAN5, TTC19, TTC9B, TTLL11, TTLL7, TUBA1C, TULP4, TVP23C-CDRT4, TXNDC15, UBA1, UBB, UBE2B, UBE2D3, UBE2E2, UBE2K, UBE2V1, UBE2W, UBE3A, UBE3C, UBN2, UBR5, UCHL1, UNC5C, UNC79, UNC80, UPF3A, UPP1, URGCP, USO1, USP15, USP4, USP47, UTP14C, UTP6, UTY, VEZF1, VEZT, VHL, VN1R1, VPS13C, VPS13D, VPS29, VPS41, VPS4A, VPS53, VPS8, VSNL1, WAC, WDFY3, WDR33, WDSUB1, WSB1, WSCD1, WSCD2, XIAP, XKR4, XKR6, XPO1, XRCC5, YAF2, YLPM1, YWHAZ, YY1AP1, ZBTB4, ZFC3H1, ZFP90, ZFR, ZKSCAN1, ZNF117, ZNF14, ZNF146, ZNF224, ZNF227, ZNF235, ZNF248, ZNF25, ZNF254, ZNF256, ZNF264, ZNF283, ZNF292, ZNF337, ZNF346, ZNF382, ZNF397, ZNF417, ZNF43, ZNF461, ZNF483, ZNF493, ZNF506, ZNF518A, ZNF528, ZNF529, ZNF544, ZNF557, ZNF587, ZNF587B, ZNF611, ZNF621, ZNF626, ZNF638, ZNF655, ZNF680, ZNF708, ZNF710, ZNF714, ZNF780A, ZNF780B, ZNF793, ZNF83, ZNF841, ZNF91, ZNG1B, ZSCAN30, ZSWIM1, ZSWIM6, ZYG11B, ZZZ3

Column: NIHMS1512053-supplement-Sup_Table_2.xlsx-2b-Unnamed_7
Caption: editing level difference ≥ 5% or editing prevalence difference ≥ 5%, see Methods and **Supplementary Table 2**
Genes (942): ABCA5, ABHD2, ABI1, ABI2, ABLIM1, ACOX1, ACSL6, ADAM10, ADAM19, ADAM22, ADCY1, ADCY2, ADCYAP1, ADCYAP1R1, ADD1, ADD2, ADGRB3, ADGRL3, ADNP, AGBL4, AGBL5, AGFG1, AHCYL2, AHI1, AHNAK, AHNAK2, AHR, AK3, AKT3, AMOTL2, ANAPC5, ANK2, ANK3, ANKIB1, ANKRD10, ANKRD13C, ANKRD17, ANKRD36, ANKRD36C, ANKS1B, AP1G1, AP2M1, AP4S1, AP5B1, APAF1, APOOL, APP, ARAP2, ARHGAP21, ARHGAP26, ARHGEF11, ARHGEF12, ARHGEF3, ARHGEF7, ARID4B, ARIH2, ARNT2, ARPIN, ARPP21, ARSA, AS3MT, ASAP1, ASH1L, ASIC2, ASPA, ATG14, ATM, ATP1A2, ATP1B1, ATP1B3, ATP2A2, ATP2B1, ATP2B2, ATP6V0A1, ATP6V1A, ATP8A1, ATRNL1, ATXN3, AUH, AUTS2, B3GAT1, BAIAP2, BASP1, BAZ2B, BBIP1, BCAS4, BCL2L2-PABPN1, BDH1, BDP1, BEST1, BICD1, BIRC6, BLTP1, BRI3BP, BRINP2, BRINP3, BRWD1, C11orf58, C1GALT1, C3orf49, C6orf62, CABP1, CACNA1B, CACNA1C, CACNA1D, CACNA2D1, CACNA2D3, CACNB2, CACNB4, CADM1, CADM2, CADPS, CALM2, CAMK1D, CAMK2A, CAMSAP2, CAPN3, CBFA2T2, CCDC144A, CCDC88A, CCNH, CCNY, CCSER1, CD46, CDC14B, CDC42BPA, CDH12, CDH18, CDH22, CDH9, CDK13, CDK17, CDKL2, CELF1, CELF2, CELF4, CENATAC, CEP170, CEP68, CERS4, CES4A, CFAP36, CHD2, CHKA, CHL1, CHN1, CHST15, CIBAR1, CLASP1, CLASP2, CLN8, CNOT9, CNR1, CNTN1, CNTN3, CNTN4, CNTNAP2, CNTNAP4, COA1, COP1, COQ4, COQ6, CPE, CPEB4, CPNE1, CPSF6, CPT1A, CRACDL, CREB5, CRLF3, CRYZL1, CSAD, CSMD1, CSMD3, CTNNA2, CTNNA3, CTNNAL1, CTNND1, CTNND2, CTTNBP2, CYCS, CYFIP2, CYRIB, DCAF16, DCAF6, DCAF8, DCLK1, DCTN4, DCTN6, DDX17, DDX19A, DENND3, DENND4A, DENND6A, DGKB, DGKI, DGKZ, DIDO1, DLG1, DLG2, DLGAP1, DMTF1, DNAAF9, DNAJC24, DNAJC6, DNAJC7, DNM1, DNM1L, DOCK3, DOCK4, DOCK9, DPP10, DPYSL2, DRC2, DSCAM, DST, DTNA, DYNC1I1, DYNC1I2, DYNC2LI1, DYRK1A, DZIP3, EEF2K, EHBP1, EIF1AY, EIF2B1, EIF3K, EIF3M, EIF4G3, ELAPOR1, ELAVL3, ELL2, EML4, ENAH, ENSA, EPB41L2, EPN2, EPS15, ERBB4, ERC2, EXOSC2, EXOSC3, FADS1, FAM13B, FAM168A, FAM169A, FAM20B, FASTK, FBXL17, FBXL4, FBXO34, FGF12, FGF14, FLNB, FLRT2, FLYWCH2, FMN2, FMNL2, FNBP1, FNDC3A, FNIP1, FRMD4A, FRMD5, FRMPD4, FRRS1L, FUBP3, FUT9, FXR1, GAB1, GABBR2, GABRB3, GABRD, GALNT18, GATD1, GCFC2, GDPD1, GFOD1, GFOD2, GGA2, GGCX, GIGYF2, GIT2, GK5, GM2A, GNAL, GNAO1, GNAQ, GNB4, GNL3L, GOLGA3, GOLGA4, GPATCH8, GPCPD1, GPHN, GPI, GPM6A, GPM6B, GPRC5B, GPSM2, GPT2, GRIA1, GRIA2, GRIA3, GRIA4, GRID1, GRID2, GRIK1, GRIK2, GRIN2A, GRIN2B, GRK3, GRM5, GRM7, GSK3B, GSR, GTF2F1, GTF2H1, H2AC21, H2AZ2, HAPSTR1, HARS1, HBS1L, HDHD2, HERC1, HERC4, HIVEP2, HLTF, HM13, HNRNPC, HOMER1, HOOK3, HP1BP3, HPCAL4, HS6ST3, HSPA12A, HSPA4L, HUS1, IBA57, ICA1L, IDS, IFNAR1, IFNGR1, IFT22, IGF1R, IL17RB, IL1RAPL1, ILDR2, INPP1, IPO9, IPPK, IQSEC1, IRAK1BP1, JAKMIP2, JMJD1C, KALRN, KANSL1L, KATNBL1, KAZN, KCND2, KCNH1, KCNH3, KCNH7, KCNIP4, KCNMA1, KCNQ3, KCNQ5, KCTD16, KDM5B, KDM5D, KHDRBS2, KHDRBS3, KIAA0930, KIAA1143, KICS2, KIDINS220, KIF5C, KLF7, KLHL24, KLHL27, KLHL42, KMT2C, KMT2E, LAMTOR3, LARS1, LCOR, LDB2, LDLRAD4, LGI1, LIMCH1, LINGO1, LINGO2, LIPA, LNPK, LONP2, LONRF2, LRFN5, LRP1B, LRRC2, LRRC4C, LRRC7, LRRFIP1, LRRN2, LRRTM4, LSAMP, LSS, LUC7L, LUC7L2, LUC7L3, LYPLAL1, LYRM2, LYRM7, LYST, MACF1, MAGI2, MAGT1, MAN2A1, MANBA, MAP1B, MAP3K2, MAP4K3, MAP4K4, MAP4K5, MAPK1, MAPK10, MARK3, MAST4, MATR3, MAVS, MBD5, MBNL2, MBOAT7, MBP, MCF2L2, MCL1, MCM4, MCU, MDGA2, MDM2, MDM4, MDN1, MEAF6, MED13, MED13L, MEF2A, METTL2A, METTL6, MFN1, MGAT4A, MGAT5B, MICU2, MKLN1, MLLT10, MNAT1, MOK, MON2, MORF4L2, MPHOSPH8, MPV17L, MRPL30, MRPS22, MRTFB, MSRA, MTCH1, MTCL2, MTDH, MTFR1, MTPAP, MTR, MTURN, MTUS1, MTX2, MXD4, MXRA7, MYCBP2, MYO5A, N4BP2L2, NAA16, NAA50, NALF1, NAP1L1, NASP, NBAS, NBEA, NBPF1, NCALD, NCAM2, NCKAP1, NDFIP1, NDRG4, NEBL, NEGR1, NELL2, NEO1, NETO1, NFAT5, NFE2L3, NIN, NIPSNAP2, NKAIN2, NLGN1, NLK, NOL9, NOM1, NOVA1, NPAS3, NR2C1, NRCAM, NRF1, NRG3, NRIP2, NRSN1, NRXN1, NRXN3, NSD3, NSMAF, NSRP1, NTRK2, NTRK3, NUDT4, NUP43, NXPE3, OGA, OPCML, OPRM1, OSBPL1A, OSBPL6, OSBPL9, OSGEP, OSGEPL1, OXR1, PACS2, PAFAH1B1, PAICS, PCDH11X, PCDH7, PCDH9, PCDHB9, PCM1, PCMTD1, PDCD7, PDE1A, PDE1C, PDE4B, PDE4D, PDE4DIP, PDE8A, PDS5A, PDXK, PDZD7, PDZRN3, PEDS1-UBE2V1, PEX1, PEX5L, PFKFB3, PFKP, PGAM5, PGBD5, PGK1, PGPEP1, PHACTR1, PHACTR3, PHACTR4, PHC3, PHF14, PI4KA, PICALM, PIGL, PINK1, PIP4K2A, PIP5K1A, PISD, PKM, PKP4, PLCB1, PLEKHA5, PLEKHH1, PLXDC2, PNISR, PNPLA7, POGZ, POLE2, POLR2F, POLR2J, PPFIA2, PPFIA4, PPFIBP1, PPIA, PPM1A, PPM1B, PPM1K, PPP1R12A, PPP1R12B, PPP1R16B, PPP1R21, PPP2R2B, PPP2R2C, PPP3CA, PPP3CB, PREPL, PRICKLE2, PRKCB, PRKCI, PRPF39, PRR36, PSAP, PSEN1, PSMB2, PSMD11, PSPC1, PTBP2, PTCD3, PTEN, PTGR1, PTK2, PTPRA, PTPRD, PTPRJ, PTPRN2, PTPRS, PUM2, PURG, PXMP4, QKI, QSOX1, R3HDM1, RAB11FIP4, RAB1A, RAB2B, RAB3GAP1, RAB6A, RABGAP1L, RABGEF1, RAD1, RALGAPA1, RALYL, RANBP3, RANBP9, RAP1B, RAPGEF5, RASA1, RASA2, RASAL2, RASGRF2, RB1CC1, RBBP4, RBBP9, RBFOX1, RBFOX2, RBM19, RBM26, RBM39, RBM4, RBM5, RBM6, RBPJ, RBSN, RC3H1, RCAN1, RCOR3, RERE, RESF1, RFX3, RFXAP, RGS7, RIC8B, RIMS1, RIMS2, RINL, RNF114, RNF130, RNF149, RNF175, RNF19B, RNF40, RNFT2, RORA, RORB, RPE, RPL10A, RPL27A, RPL37, RPL37A, RPL5, RPP14, RPP30, RPP38, RPRD1A, RPS20, RPS3A, RPS6KA2, RRP7A, RSL1D1, RTN1, RTN3, RTN4, RUFY3, RYR2, SAMD12, SASH1, SATL1, SCAF11, SCAI, SCAMP5, SCD5, SCMH1, SCN8A, SEC14L5, SENP2, SENP6, SEPTIN2, SEPTIN5, SEPTIN7, SERBP1, SERINC3, SERPINI1, SETBP1, SFXN5, SH3GL2, SH3PXD2A, SHC3, SHE, SHISA9, SHTN1, SIK3, SLC16A4, SLC17A5, SLC1A2, SLC1A3, SLC20A2, SLC24A2, SLC25A12, SLC25A16, SLC25A23, SLC25A27, SLC25A3, SLC35E1, SLC35F1, SLC35F5, SLC38A6, SLC4A8, SLC6A7, SLC7A5, SLC8A1, SLC9A7, SLF1, SLIT1, SMAD9, SMYD3, SNAPC3, SNPH, SNRPD3, SNRPN, SNTB2, SNTG1, SNX1, SNX14, SOBP, SON, SORBS1, SORT1, SPAG9, SPECC1, SPOCK3, SPRYD7, SPTBN1, SRFBP1, SRGAP3, SRRM4, SSH1, ST18, ST6GALNAC5, ST8SIA5, STARD3NL, STAU2, STRBP, STRN, STUM, STX10, STXBP5, STXBP5L, SYMPK, SYN2, SYNJ2BP-COX16, SYT1, SYT11, TACC1, TAFA1, TAFA2, TAMM41, TATDN3, TBL1XR1, TCEAL3, TCF4, TCFL5, TEAD1, TENM2, TENM4, TENT2, THRB, TJP1, TLK1, TM6SF1, TMCC2, TMEFF2, TMEM121B, TMEM127, TMEM132B, TMEM144, TMEM14A, TMEM165, TMEM170A, TMEM232, TMEM278, TMEM41B, TMEM63A, TMTC2, TNPO1, TNRC6A, TNRC6B, TNRC6C, TOM1L2, TOMM20, TOP2B, TOP6BL, TRAM1, TRIM2, TRIM36, TRIM65, TRIM9, TRIP12, TRMT9B, TRPS1, TSC22D1, TSPAN5, TTC19, TTC9B, TTLL7, TUBA1C, TULP4, TVP23C, TXNDC15, UBA1, UBB, UBE2B, UBE2D3, UBE2E2, UBE2K, UBE2W, UBE3A, UBN2, UBR5, UCHL1, UNC5C, UNC79, UNC80, UPF3A, UPP1, URGCP, USO1, USP15, USP4, USP47, UTP14C, UTY, VEZF1, VEZT, VHL, VN1R1, VPS13C, VPS13D, VPS29, VPS41, VPS4A, VPS53, VPS8, VSNL1, WAC, WASHC2A, WDFY3, WDR33, WDSUB1, WSB1, WSCD1, WSCD2, XIAP, XKR4, XKR6, XPO1, XRCC5, YAF2, YLPM1, YWHAZ, ZBTB4, ZFC3H1, ZFP90, ZFR, ZKSCAN1, ZNF146, ZNF224, ZNF227, ZNF235, ZNF248, ZNF25, ZNF256, ZNF264, ZNF283, ZNF292, ZNF337, ZNF346, ZNF382, ZNF397, ZNF417, ZNF43, ZNF461, ZNF483, ZNF493, ZNF506, ZNF518A, ZNF528, ZNF529, ZNF557, ZNF587, ZNF587B, ZNF611, ZNF621, ZNF638, ZNF655, ZNF680, ZNF708, ZNF714, ZNF780A, ZNF780B, ZNF793, ZNF83, ZNF841, ZNF91, ZNG1B, ZSCAN30, ZSWIM1, ZSWIM6, ZYG11B, ZZZ3
